Paper: PMC12770503
Source: Rummagene, which extracts columns of genes from supplementary tables. Genes are given as human symbols even where the study used another organism, and not in the table's order.

Column: 41598_2025_Article_29350.nxml-Table_4-Gene
Genes (5): ASCL2 CBX3 EZR NOX4 PRAME
